Source: Rummagene, which extracts columns of genes from supplementary tables. Genes are given as human symbols even where the study used another organism, and not in the table's order.

Genes (6): IL10, IL6, OPA1, RPLP0, TFAM, TNF
Column: pone.0363455.s001.docx-0-Gene

Paper: PMC13792475
